Paper: PMC11922434
Gene lists read by software from the paper's tables and supplementary files (Rummagene). Names were converted to human gene symbols, whatever the organism studied; row order is not kept.

Column: medi-104-e41793.nxml-Table_2-Name
Genes (11): HMOX1, ACOX1, HERC5, STAT1, IL6, CD44, CXCL8, PPARD, CXCL11, CXCL10, CXCL2
